Paper: PMC9338946
Gene lists read by software from the paper's tables and supplementary files (Rummagene). Names were converted to human gene symbols, whatever the organism studied; row order is not kept.

Column: 41398_2022_Article_2074.nxml--Gene
Caption: In the gene-based study, no statistically significant gene was found (P < **2**)  The top 20 genes associated with depression-cognition-memory from gene-based analysisTMEM257TEX26MEDAGLSM10ZMAT4KIAA0232VDAC3CTD-2297D10.2OR6K6SLC26A7TEX26-AS1C3TET1LOC102724316OR6N1IQCJTBC1D16WDPCPUSP12-AS1CATSPERG
Genes (16): C3, CATSPERG, IQCJ, KIAA0232, LSM10, MEDAG, OR6K6, OR6N1, SLC26A7, SLITRK2, TBC1D16, TET1, TEX26, VDAC3, WDPCP, ZMAT4
